Gene lists read by software from the paper's tables and supplementary files (Rummagene). Names were converted to human gene symbols, whatever the organism studied; row order is not kept.

Genes (8): KRCC1 CTNNBIP1 DPYD RSPO4 MMP24OS CLK4 NOL11 MAPK11
Column: v1.xml-Table_2-Ensemble_ID; v1.xml-Table_2-Gene

Genes (11): ARC OTUD4 EGR4 DNAJB5 EGR1 APAF1 DUSP5 GADD45B PRKCG TMEM151B PPP1R15A
Column: v1.xml-Table_3-Ensemble_ID; v1.xml-Table_3-Gene

Genes (13): XBP1 TNFSF9 HSPA1A AHRR NPAS4 MALL HSPA1B GRIK3 HSPB1 DNAJB1 FOSB CH25H STX5
Column: v1.xml-Table_4-Ensemble_ID; v1.xml-Table_4-Gene

Genes (10): DUSP2 HSPB1 NR4A2 MAPK8IP1 MAPK11 DUSP5 HSPA1A HSPA1B GADD45B PRKCG
Column: v1.xml-Table_5-Ensemble_ID; v1.xml-Table_5-Gene

Paper: PMC5501956
